Gene lists read by software from the paper's tables and supplementary files (Rummagene). Names were converted to human gene symbols, whatever the organism studied; row order is not kept.

Genes (22): CSNK1A1, GANAB, SPOP, ACP3, DCAKD, FNDC3B, CIT, COL18A1, PRDX5, AHNAK, GAPDH, HAUS3, TEAD1, SRPX, FLNA, CDK4, ERBB2, CDC37L1, HSPA1A, NSDHL, GAS7, CLPP
Column: v1.xml-Table_1-Gene

Paper: PMC6324732
